Paper: PMC10637060
Source: Rummagene, which extracts columns of genes from supplementary tables. Genes are given as human symbols even where the study used another organism, and not in the table's order.

Column: CAS-114-4270-s003.xlsx-Sheet1-Unnamed_1
Caption: HIF‐1 signaling pathway (KEGG: 04066; Figure 2A). More detailed information is shown in Tables **S4**  Table S4  Click here for additional data file
Genes (2276): AAK1 AASS ABCA1 ABCA12 ABCA2 ABCA3 ABCA6 ABCB1 ABCB4 ABCC10 ABCC3 ABCD3 ABCE1 ABCF3 ABCG2 ABHD17C ABI3BP ABL2 ABLIM1 ABLIM3 ABR ACADVL ACAP3 ACAT2 ACBD3 ACLY ACO1 ACO2 ACOT7 ACOX3 ACP2 ACSF2 ACSL1 ACSL4 ACSS2 ACTA2 ACTB ACTG1 ADAM10 ADAM19 ADAM8 ADAM9 ADAMTS1 ADAMTS10 ADAMTS12 ADAMTS15 ADAMTS6 ADAMTS9 ADCY3 ADCY7 ADGRA3 ADGRE2 ADGRE5 ADGRF1 ADGRG1 ADGRG6 ADM ADO ADORA2A ADPGK ADRA1B ADRM1 AFMID AGO2 AGTPBP1 AHCTF1 AHDC1 AHNAK AHNAK2 AHR AIF1L AJM1 AK4 AKAP12 AKAP13 AKNAD1 AKR1A1 AKR1B1 AKR1B10 AKR1C1 AKR1C2 AKR1C3 AKR7A2 ALAS1 ALDH1A1 ALDH1B1 ALDH3A2 ALDH3B1 ALG8 ALPK2 ALS2CL ALYREF AMD1 AMPD2 AMZ1 AMZ2 ANGPTL4 ANK1 ANK2 ANKIB1 ANKRD33B ANKRD46 ANLN ANPEP ANTXR1 ANTXR2 ANXA1 ANXA13 ANXA2 ANXA3 ANXA4 ANXA6 AOX1 AP1G1 AP1M1 AP1S3 AP2M1 AP4E1 APBB2 APH1B APLP2 APOBEC3B APOL2 APRT AR ARCN1 ARF4 ARFGAP1 ARFGAP3 ARFGEF3 ARHGAP1 ARHGAP22 ARHGAP23 ARHGAP29 ARHGEF10 ARHGEF28 ARHGEF39 ARHGEF6 ARID3A ARID5B ARK2N ARL13B ARL15 ARL2BP ARL4C ARL4D ARL6IP5 ARL8B ARMC10 ARMCX2 ARMCX5-GPRASP2 ARNT ARNT2 ARPC1A ARPC1B ARPC2 ARPC5 ARRB1 ARRDC3 ARRDC4 ARSD ARSL ASAP1 ASAP2 ASB1 ASB9 ASF1B ASH2L ASNS ASPH ASPNAT ASRGL1 ATAD2 ATF3 ATF4 ATF5 ATF6 ATG16L1 ATG7 ATL3 ATOH8 ATOSB ATP11C ATP1B1 ATP2B4 ATP2C1 ATP5F1A ATP5F1E ATP5MG ATP6V0E1 ATP6V1B2 ATP8A2 ATP8B1 ATP8B2 ATP9A ATXN10 AVPR2 AZIN1 B2M B3GALNT2 B3GALT5 B4GALNT1 B4GALT1 B4GALT2 B4GALT4 BAALC BAG3 BAIAP2 BAIAP2L1 BAK1 BARD1 BAZ1B BBLN BCAM BCAR3 BCAT1 BCHE BCKDK BCL2 BCL2L1 BCL2L11 BCL2L2-PABPN1 BCL3 BCL7A BCLAF1 BDH2 BDNF BEND7 BET1 BET1L BFSP1 BHLHE41 BHMT2 BICC1 BID BIK BIN1 BIRC3 BIVM BLCAP BLK BLMH BLVRB BMI1 BMP1 BMP4 BMP5 BNC1 BNIP3L BOP1 BPGM BPNT1 BPNT2 BRCA1 BRD3OS BRIP1 BRK1 BROX BST2 BTBD10 BTBD7 BTF3L4 BTG2 BTG3 BUB1 BZW1 BZW2 C11orf24 C11orf68 C18orf32 C1GALT1 C1QL1 C1QTNF1 C1QTNF6 C1R C22orf23 C2CD3 C3 C5orf24 C6orf58 C8orf33 C8orf34 C8orf58 CA12 CA2 CA8 CABLES1 CADM1 CADM4 CALB2 CALHM2 CALM3 CALU CAMSAP3 CAMTA1 CANT1 CAPG CAPNS1 CAPS CARD11 CARMIL1 CARS2 CASP1 CASP10 CASP4 CASP7 CAST CAVIN3 CBLN2 CBS CBX2 CBX5 CC2D1B CC2D2A CCAR2 CCBE1 CCDC102A CCDC110 CCDC138 CCDC14 CCDC169-SOHLH2 CCDC198 CCDC47 CCDC6 CCDC61 CCDC80 CCDC85B CCDC91 CCDC9B CCL2 CCL20 CCN1 CCN2 CCNA1 CCNA2 CCNB1 CCND1 CCND3 CCNG1 CCNG2 CCNH CCNL1 CCNT2 CCP110 CCPG1 CD109 CD1D CD22 CD24 CD276 CD300LB CD40 CD44 CD46 CD55 CD59 CD68 CD70 CD74 CD82 CDA CDC20 CDC42BPB CDC42EP4 CDC42SE2 CDCA7 CDCP1 CDH1 CDH13 CDH24 CDH4 CDH6 CDK1 CDK14 CDK16 CDK2 CDK4 CDK5R1 CDKN1A CDKN1C CDRT4 CEBPA CEBPB CEBPD CEBPG CELSR2 CEMIP2 CENATAC CENPF CENPM CENPQ CEP164 CERS2 CES3 CFAP221 CFAP45 CFAP97 CFB CFH CFI CHAF1B CHCHD10 CHD1 CHD2 CHEK1 CHERP CHI3L1 CHMP2A CHMP7 CHPF2 CHPT1 CHST1 CHST11 CHST15 CIART CIB1 CIT CKAP4 CKAP5 CLCF1 CLCN4 CLDN1 CLDN12 CLDN2 CLDN3 CLDN4 CLGN CLIC1 CLIC2 CLIC4 CLINT1 CLIP2 CLMP CLN6 CLN8 CLOCK CLSPN CLSTN1 CLSTN2 CLTC CMKLR2 CNDP2 CNOT7 CNOT8 COA3 COA4 COCH COG4 COG5 COG6 COL11A2 COL13A1 COL16A1 COL17A1 COL1A1 COL4A1 COL4A2 COL4A6 COL6A1 COL6A2 COL6A3 COL7A1 COL8A1 COLEC10 COLGALT1 COPB2 COPG1 COTL1 COX11 COX6B1 COX8A COXFA4L3 CPAP CPE CPEB1 CPM CPNE1 CPOX CPS1 CPSF1 CPT1A CRABP1 CREB1 CREB3 CREB3L1 CREBBP CREG1 CREG2 CRIP2 CRLF3 CRTAP CRYAB CSDE1 CSE1L CSF1 CSF2 CSF3 CSRNP3 CSRP1 CTDSP2 CTDSPL CTSA CTSB CTSC CTSF CTSL CTSS CTU2 CX3CL1 CXCL1 CXCL2 CXCL3 CXCL5 CXCL6 CXCL8 CXXC5 CXorf38 CYB5A CYB5R2 CYBA CYC1 CYCS CYP3A5 CYP7B1 CYRIA CYTH3 CYTL1 DAAM2 DAB2 DAG1 DAGLA DAGLB DAPK1 DAPK3 DBF4 DCAF12L1 DCAF15 DCBLD1 DCBLD2 DCDC2 DCHS2 DCP2 DCTPP1 DCXR DDHD2 DDIT3 DDIT4 DDX46 DDX60 DEK DENND2B DENND5A DENND5B DENND6A DERL1 DERPC DGAT2 DGKE DGKI DHFR DHRS3 DIXDC1 DKK3 DLC1 DLG1 DLG5 DLGAP4 DLX2 DMD DNAJB1 DNAJC12 DNAJC16 DNAJC22 DNAJC6 DNASE1L1 DNM1 DNM3 DNMBP DNMT3B DNPH1 DOCK11 DOCK5 DOP1B DPM1 DPM3 DPP3 DPP9 DPY19L1 DPY19L3 DPYSL2 DPYSL3 DRAM2 DRAP1 DSTYK DTNA DTX2 DTX4 DUSP4 DUSP5 DVL1 DVL3 DYNC1H1 DYNC1I1 DYRK2 DYRK3 E2F7 EBP ECE1 ECH1 ECHDC2 EDA2R EDC3 EDEM3 EDIL3 EEF1A2 EEF1D EEIG1 EEIG2 EFEMP2 EFNB2 EFNB3 EFR3B EGLN1 EGR1 EHBP1 EHBP1L1 EHD1 EHD4 EHF EHHADH EI24 EIF2AK4 EIF2S2 EIF3D EIF3H EIF3I EIF4E3 EIF4EBP2 ELF3 ELF4 ELFN2 ELK3 ELL2 ELOVL2 ELOVL7 EMC1 EMC10 EML4 EMP1 ENAH ENC1 ENDOV ENG ENPP1 ENTPD6 ENTPD7 EOGT EPB41L1 EPB41L5 EPG5 EPHA2 EPHB2 EPHB4 EPHX1 EPN3 EPSTI1 ERCC1 ERMAP ERN1 ERO1B ERV3-1 ESRRA ESYT2 ETNK2 ETS1 ETS2 ETV1 ETV5 EVA1A EVC EXO1 EXOSC5 EXOSC6 EXOSC9 EXT1 EXT2 EXTL3 F2RL1 F2RL2 F8 F8A1 FADS1 FAF2 FAM111A FAM111B FAM114A1 FAM120AOS FAM124A FAM131C FAM133B FAM13A FAM167A FAM171A1 FAM177A1 FAM193A FAM234B FAM3C FAM43A FAM47E-STBD1 FANCD2 FANCI FARP1 FAT1 FAT4 FBN2 FBXL16 FBXL18 FBXO28 FBXO3 FBXO32 FBXW2 FCGBP FCGRT FDPS FEZ1 FGF1 FGF12 FGF2 FGFBP1 FGFR1 FH FHDC1 FHIP2A FHIP2B FHL2 FIGN FKBP3 FKBP4 FKBP9 FKRP FKTN FLG FLII FLNA FLNB FLNC FMN2 FMNL1 FN1 FNDC3A FNDC3B FOSL1 FOSL2 FOXC1 FOXD1 FOXL1 FOXO1 FOXQ1 FPGS FRAS1 FRMD4A FRY FRYL FSCN1 FSTL1 FTH1 FTL FURIN FXR1 FXYD2 FXYD6 FZD1 FZD6 FZD7 FZR1 G0S2 G6PD GABARAPL1 GABRE GAD1 GAL3ST1 GALNT10 GALNT11 GALNT14 GALNT2 GALNT4 GALNT9 GASK1B GATAD2A GBP1 GBP2 GBP4 GCN1 GCNT1 GDA GDF15 GEM GFM1 GFPT2 GFRA1 GFUS GGA3 GGT7 GHDC GINS2 GIPC1 GLA GLG1 GLIPR1 GLIS3 GLS GLTP GLUD1 GLYR1 GNA12 GNAI1 GNAI2 GNAS GNG11 GNG2 GNL1 GNL3L GOLGA3 GOLGA4 GOLGA7 GOLM2 GORASP2 GOSR1 GOSR2 GPAT3 GPAT4 GPN3 GPR107 GPR137B GPR173 GPR176 GPR39 GPRC5B GPRC5C GREB1L GRIA3 GRK3 GSG1 GSR GSTK1 GSTM4 GUCY1B1 GULP1 GXYLT2 GYPC H1-10 H2AZ1 H3-3B HAPLN3 HAS2 HAT1 HAUS8 HBEGF HCFC1 HDAC4 HDGF HDIP1 HECTD3 HECW1 HECW2 HELZ HELZ2 HEXIM1 HEY1 HGS HHIP HHIPL2 HIBADH HIF1A HIGD1A HINT1 HIRA HIVEP3 HK1 HKDC1 HLA-A HLA-B HLA-C HLA-DMB HLA-E HLA-F HLF HM13 HMBOX1 HMCN1 HMGA2 HMGB1 HMGN2 HNRNPA2B1 HNRNPA3 HNRNPAB HNRNPDL HNRNPH1 HNRNPUL1 HOMER1 HOMER2 HOMER3 HOOK1 HOXA3 HOXA4 HOXB7 HOXC10 HOXC13 HOXC9 HP1BP3 HPCAL1 HR HRCT1 HS3ST1 HSD17B12 HSD17B4 HSF1 HSP90B1 HSPA13 HSPA4L HSPE1 HSPG2 HTRA1 ICAM1 ICE1 ICMT ID3 IDH3A IDS IER3 IER5 IFFO2 IFI44 IFI44L IFITM3 IFNGR1 IGDCC4 IGF2BP2 IGF2R IGFBP3 IGFBP6 IGFBP7 IKBKE IL31RA IL4I1 IL6 IL6ST IL7R IMP3 IMPACT INA INAVA INF2 INPP5D INSYN2A INSYN2B INTS10 INTS3 IPO13 IQCE IQGAP1 IQSEC2 IRAK3 IRF1 IRF4 IRS2 IRX3 ISG20L2 ISL1 IST1 ITCH ITGA1 ITGA3 ITGA4 ITGA5 ITGA6 ITGA7 ITGB1BP1 ITGB4 ITGB5 ITGB6 ITGB8 ITM2B ITPR2 ITPRIPL2 IVNS1ABP JAK1 JAM2 JHY JMJD8 JMY JPH2 JPT1 JPT2 JRK JUND JUP KANK2 KAT2A KAT5 KAT6A KAT6B KCNIP1 KCNJ16 KCNK2 KCNK3 KCNK6 KCNN4 KCNQ3 KCNT2 KCTD1 KCTD12 KCTD2 KCTD21 KCTD3 KCTD5 KCTD7 KDELR2 KDELR3 KDM3A KHDC4 KIAA1217 KIAA1549 KIAA1549L KIAA1671 KIF12 KIF14 KIF15 KIF20A KIF2A KIFAP3 KIFC3 KLF13 KLF2 KLF4 KLF6 KLF7 KLF8 KLHL13 KLHL21 KLHL36 KMO KPNA1 KPNA2 KRT15 KRT18 KRT7 KRT8 KRT80 KTN1 KYNU L1CAM L3MBTL4 LACTB2 LAMA1 LAMC2 LANCL1 LAPTM4B LARP4B LASP1 LAT LCN2 LDHA LDHB LDOC1 LEMD1 LETM1 LGALS3 LGALS8 LHX1 LIF LIFR LIG1 LIMA1 LIMCH1 LIMD2 LIMK1 LIMS1 LIPA LITAF LMLN LMNA LMNB2 LMO1 LMTK2 LNPEP LOC102724594 LOC110384692 LONP2 LOXL2 LPAR6 LPCAT1 LPCAT2 LRATD2 LRCH3 LRIF1 LRIG1 LRIG3 LRP1 LRP12 LRP4 LRP8 LRPPRC LRRC57 LRRC8B LRRC8E LSM1 LSM14A LSM3 LSM8 LTBP3 LTBP4 LTN1 LUC7L LURAP1L LUZP1 LYN LYRM1 MACF1 MAD2L2 MAEA MAF1 MAFF MAGED1 MAGED2 MAGEH1 MAL2 MALT1 MAML2 MAN1A1 MAN2A1 MAN2B2 MANBAL MAP1A MAP1S MAP3K1 MAP3K21 MAP3K5 MAP3K8 MAP4K4 MAP7D1 MAPK11 MAPK12 MAPK8IP1 MAPKAP1 MAPKAPK2 MAPKAPK3 MAPRE3 MARCHF9 MARCKS MARCKSL1 MARS2 MARVELD1 MAST2 MAT2A MAT2B MATN2 MB21D2 MBD1 MBD2 MBNL1 MBOAT7 MBP MBTD1 MCC MCCC2 MCL1 MCM3 MCM4 MCM6 MCM8 MCMBP MCPH1 MCRIP1 MCTP1 MCU MDGA1 MDGA2 MDH2 MDM2 ME2 MEAK7 MECOM MED12 MED13L MED28 MEF2A MEGF6 MEGF8 MEIS3 METRN METTL9 MFGE8 MFN1 MGAT4A MGAT4C MGST1 MIA2 MIA3 MICAL2 MICALL1 MICOS10 MID1 MID1IP1 MILR1 MINAR1 MINK1 MINPP1 MIS18BP1 MLEC MLPH MLXIP MMP14 MMP15 MMP2 MMP28 MMP7 MMRN2 MNS1 MOB3A MOCS1 MORC4 MOXD1 MPC2 MPRIP MPZL1 MRAS MRC2 MRE11 MREG MRGBP MRPS2 MRPS21 MRS2 MSANTD3-TMEFF1 MSL3 MSLN MSN MT1F MT1G MTAP MTFP1 MTHFR MTMR9 MTPN MTREX MTSS2 MVD MVP MXRA5 MYBL1 MYCBP MYH10 MYH15 MYH9 MYO1B MYO1E MYO5A MYO5B N4BP2 NAA40 NACC2 NALCN NAMPT NAPA NARS2 NASP NAV1 NAV2 NBPF26 NCAPD2 NCDN NCEH1 NCOA2 NCOA3 NCOA4 NCOA7 NCOR2 NDC1 NDC80 NDRG4 NDUFA2 NDUFA3 NDUFA7 NDUFB1 NDUFB3 NDUFB9 NECTIN2 NEDD4L NETO1 NETO2 NEURL3 NFATC2 NFATC4 NFE2L3 NFIB NFKBIA NFKBIB NFKBIZ NFYB NGEF NGFR NHS NIBAN1 NIBAN2 NID1 NID2 NIFK NIN NIPAL4 NKX3-1 NLGN1 NLRP1 NME7 NMNAT3 NMT1 NNMT NOG NOL6 NOMO2 NOTCH1 NOTCH2 NOTCH3 NOX5 NPAS2 NPC2 NPIPA3 NPLOC4 NPM1 NPNT NPR1 NPTN NPTXR NPY1R NQO1 NR1D2 NR1H4 NRARP NRBP1 NRG1 NRG2 NRIP3 NRP1 NRP2 NRXN3 NSD2 NSD3 NSUN2 NT5C NT5DC3 NT5E NTN4 NTNG1 NUDCD2 NUDT5 NUP210 NUSAP1 OAF OBSL1 OCLN OGDHL OGFRL1 OLFML2A OLFML2B OR2A7 OR2H1 ORAI2 ORC1 OS9 OSBP OSBP2 OSBPL10 OSBPL11 OSBPL2 OSGIN2 OSTM1 OTUD4 OXCT1 OXTR P2RY2 P2RY6 P3H2 P3H4 PABIR2 PABPC1 PABPC4 PADI2 PAFAH1B2 PAFAH1B3 PAG1 PAK2 PAK3 PAM PAPOLA PAPPA PAPSS1 PAPSS2 PARL PARP14 PARP2 PARP4 PAWR PBX1 PBXIP1 PCBP2 PCBP3 PCDH20 PCDHA4 PCDHGB7 PCIF1 PCLAF PCNX4 PCSK1N PDCD5 PDE1C PDE2A PDE3B PDE4B PDE4DIP PDE7A PDGFA PDGFB PDGFRL PDHA1 PDHX PDIA5 PDLIM5 PDLIM7 PDP1 PDP2 PDXK PDXP PDZD8 PDZK1IP1 PEAR1 PEBP1 PECR PEDS1 PEG10 PELI1 PER1 PES1 PFKFB4 PFKP PGAM1 PGAP1 PGCKA1 PGD PGRMC1 PHB2 PHC2 PHF20 PHF21A PHGDH PHIP PHLDA1 PHLDA3 PHLPP2 PHYHIP PI3 PICALM PID1 PIEZO1 PIK3AP1 PIK3C2B PIK3CB PIK3R2 PIM1 PIM2 PIM3 PINK1 PIP4K2B PIP5K1C PITPNB PITPNC1 PITPNM2 PITPNM3 PKDCC PKN1 PKP3 PLAGL2 PLCB4 PLCD3 PLCXD1 PLD1 PLEC PLEKHA2 PLEKHA4 PLEKHA5 PLEKHA6 PLEKHG1 PLEKHG3 PLEKHG5 PLEKHM1 PLIN2 PLK2 PLOD1 PLOD2 PLOD3 PLP2 PLPP3 PLPPR3 PLS1 PLS3 PLSCR1 PLSCR4 PLXDC2 PLXNB3 PLXND1 PMAIP1 PMEPA1 PMP22 PNP POFUT1 POFUT2 POGLUT2 POLA2 POLH POLM POLR1A POLR2C POLR3A POLR3D POLR3K POU2F2 PPARA PPFIBP1 PPFIBP2 PPID PPIG PPM1F PPME1 PPP1CB PPP1R10 PPP1R13L PPP1R14B PPP1R15A PPP1R18 PPP1R9A PPP1R9B PPP2CB PPP2R2C PPP4R2 PPP4R4 PPP6R3 PRAG1 PRDM1 PRDM8 PRELID2 PREPL PREX1 PREX2 PRICKLE2 PRKAA2 PRKAB2 PRKAG2 PRKCD PRKG2 PRNP PRORP PROSER1 PRPF3 PRR11 PRR16 PRRC2B PRTG PRUNE1 PSAT1 PSD3 PSD4 PSMA6 PSMB10 PSMB2 PSMB6 PSMB7 PSMB8 PSMB9 PSMC5 PSMD11 PSMD2 PSME1 PSME2 PSME3 PSPC1 PTBP3 PTCD3 PTCH1 PTGES PTGES2 PTGFR PTGFRN PTGR1 PTGS2 PTK2B PTK7 PTMA PTP4A2 PTPN13 PTPN14 PTPN2 PTPN21 PTPN23 PTPRD PTPRF PTPRG PTPRK PTPRM PTPRN PTPRR PTX3 PUDP PUF60 PUM3 PUS7L PVR PXDN PXK PXMP2 PXN PYGB PYGL QSOX1 QTRT2 R3HCC1 RAB11FIP1 RAB11FIP5 RAB13 RAB15 RAB20 RAB22A RAB27B RAB2A RAB31 RAB34 RAB38 RAB3B RAB3IP RAB5IF RABGEF1 RAC1 RACGAP1 RAD21 RAD23A RAD23B RALB RALBP1 RALGDS RALGPS2 RAP1B RAPH1 RARG RARRES2 RASA1 RASA4B RASGRP1 RASSF10 RASSF8 RBBP4 RBBP9 RBM3 RBM39 RBMX RBP4 RC3H1 RCAN1 RDH10 RDH14 REEP3 RELL1 RELN RERG RETREG1 RETREG2 REXO4 RFTN1 RGS2 RGS3 RGS4 RGS5 RHBDD1 RHBDF2 RHOBTB2 RHOBTB3 RHOF RHOQ RIC1 RIC8A RIC8B RIMS1 RIN1 RIN3 RIPOR1 RMDN1 RMI2 RNF111 RNF144B RNF157 RNF20 RNF213 RNF215 RNF217 RNF24 RNFT1 ROR1 RP1 RPE RPL10 RPL13A RPL15 RPL17-C18orf32 RPL22L1 RPL26 RPL26L1 RPL36A-HNRNPH2 RPL8 RPS11 RPS16 RPS19 RPS23 RPS29 RPS6KA2 RPS6KA4 RPTOR RRAD RRAGC RRAS2 RRM1 RRM2 RRM2B RRP15 RRS1 RSL24D1 RSPO3 RSPRY1 RTEL1 RTL8A RTL8C RTN4 RUBCN RUMY1 RUMY3 RYR3 S100A16 S100A2 S1PR3 SAA1 SAA2 SAA2-SAA4 SAA4 SACK1H SAE1 SALL1 SARAF SART1 SAT1 SATB2 SBF1 SC5D SCAF11 SCARF2 SCIN SCN8A SCN9A SCRIB SDC1 SDC2 SDC4 SDCBP SEC13 SEC14L1 SEC23A SEC23B SEC24A SEC24C SEC24D SEC31A SEC61A1 SECTM1 SEL1L SELENOW SEMA3B SEMA3E SEMA4B SEMA6A SEMA7A SENP5 SEPHS1 SERINC3 SERP1 SERPINA1 SERPINB7 SERPINE2 SERTAD2 SESN1 SESTD1 SET SETBP1 SETD7 SEZ6L2 SF3A2 SFN SFR1 SFXN1 SFXN2 SFXN3 SGK1 SGK2 SH2B3 SH2D4A SH3BGRL3 SH3BP1 SH3BP2 SH3BP5L SH3GLB1 SH3KBP1 SH3PXD2A SHANK1 SHANK3 SHFL SHISA2 SHMT2 SHROOM2 SHROOM3 SIGLEC15 SIK1 SIKE1 SINHCAF SIPA1L3 SIRPA SKP1 SLC10A3 SLC11A2 SLC15A3 SLC16A1 SLC16A2 SLC16A3 SLC16A4 SLC16A6 SLC16A7 SLC1A3 SLC1A5 SLC20A1 SLC22A3 SLC23A1 SLC25A10 SLC25A22 SLC25A23 SLC25A24 SLC25A25 SLC25A29 SLC25A30 SLC25A39 SLC25A53 SLC26A11 SLC26A2 SLC29A1 SLC2A1 SLC2A3 SLC2A6 SLC35B2 SLC35C1 SLC35D2 SLC35E1 SLC35F2 SLC36A1 SLC37A4 SLC38A12 SLC38A2 SLC39A1 SLC39A10 SLC39A13 SLC39A6 SLC3A2 SLC43A2 SLC43A3 SLC44A2 SLC45A3 SLC4A2 SLC4A7 SLC5A3 SLC6A6 SLC7A11 SLC7A5 SLC9A7 SLC9D1 SLCO4A1 SLFN13 SLFN5 SLIRP SLIT2 SLITRK5 SLK SLPI SMAD1 SMARCA1 SMARCAL1 SMARCC1 SMC5 SMCHD1 SMG1 SMIM11 SMIM30 SMO SMTN SMYD3 SNAPC1 SNRNP27 SNRPD1 SNRPD3 SNRPG SNTB1 SNW1 SNX10 SNX15 SOD2 SOHLH2 SON SORBS3 SORCS2 SORL1 SOWAHD SOX4 SOX6 SOX9 SPARC SPATA18 SPCS2 SPDL1 SPG7 SPHK1 SPHKAP SPNS2 SPOCD1 SPON2 SPOPL SPP1 SPRED3 SPRY1 SPTAN1 SPTBN4 SPTLC3 SPTY2D1 SPX SQOR SQSTM1 SRC SREBF2 SREK1 SRGAP3 SRP68 SRP9 SRPK1 SRPX SRRT SRSF2 SRSF3 SRSF6 SRSF7 SRXN1 SSH1 SSH2 ST3GAL5 ST6GALNAC2 STAC STAMBP STARD4 STARD8 STAT1 STAT4 STAT6 STC1 STC2 STK10 STK25 STK3 STK32B STMN1 STMP1 STN1 STRIP2 STRN4 STT3B STX11 STX16 STX1A STXBP1 SUCO SULF2 SULT1A1 SUMO1 SUN1 SVIL SYNE2 SYNJ2 SYNPO2L SYPL1 SYT16 SYTL2 TAB3 TACC2 TACC3 TAF1 TAF1D TAF9B TAGLN2 TALDO1 TANC1 TANC2 TAPBPL TAX1BP1 TBC1D2 TBC1D23 TBC1D2B TBC1D4 TBC1D9 TBCK TBK1 TBL1X TBX15 TBX2 TCF12 TCF4 TCF7 TCOF1 TCP11L1 TEAD2 TECPR1 TECR TES TEX30 TFAM TFEB TFPI TFPI2 TGFA TGFB1 TGFBR2 TGM2 THBD THBS1 THBS2 THBS3 THBS4 THEMIS2 TIA1 TIMCC TINAGL1 TJP1 TJP2 TKT TLN1 TLN2 TM4SF1 TM4SF19 TMC5 TMC7 TMCC3 TMED10 TMED2 TMEFF2 TMEM106B TMEM106C TMEM123 TMEM130 TMEM131 TMEM132A TMEM138 TMEM158 TMEM165 TMEM178B TMEM184A TMEM209 TMEM250 TMEM35B TMEM87A TMEM9 TMEM92 TMEM97 TMOD3 TMSB4X TMX3 TNC TNFAIP2 TNFAIP3 TNFAIP6 TNFAIP8 TNFRSF10A TNFRSF10B TNFRSF10D TNFRSF11B TNFRSF1B TNFRSF6B TNFSF10 TNIP1 TNIP3 TNKS TNKS2 TNRC18 TNRC6A TNS3 TOB1 TOB2 TOM1L2 TOMM5 TOMM70 TOP2B TOR1AIP1 TOX2 TOX4 TP53 TPD52 TPD52L1 TPD52L2 TPM1 TPPP3 TRA2B TRAM1 TRAM2 TRIM2 TRIM36 TRIM38 TRIM47 TRIM55 TRIM6 TRIOBP TRNP1 TRNT1 TRPC4AP TRPV2 TSC22D2 TSEN34 TSLIG3A TSPAN10 TSPAN13 TSPAN18 TSPAN2 TSPAN3 TSPAN33 TSPAN5 TSPAN9 TSPYL1 TTC3 TTC7A TUBA1A TUBA4A TUBB2A TUBB3 TUBB4A TUBGCP2 TWSG1 TXLNA TXN TXNDC12 TXNDC5 TXNIP TXNL4A TXNRD1 U2AF2 UACA UAP1 UBA1 UBA2 UBA7 UBAC1 UBASH3B UBE2O UBE2S UBE2V2 UBE3B UBR4 UBTD1 UCP2 UGDH UGGT2 UHMK1 UNC13D UNC5C UPP1 USB1 USP19 USP22 USP32 USP40 UST UTP3 VANGL2 VAPB VAV3 VCAM1 VCAN VCF1 VCL VCPIP1 VDAC3 VEGFC VEZF1 VGLL2 VIM VIRMA VLDLR VNN1 VNN2 VOPP1 VPS13A VPS13D VPS29 VPS37A VPS37B VPS39 VRK2 VTA1 WARS1 WASF1 WASF2 WASF3 WASHC2C WBP1L WBP2 WDFY1 WDR44 WFS1 WHRN WNK1 WNT7B WTAP WTIP WWC1 XKR7 XPO7 XRCC2 YARS1 YBX1 YES1 YIPF2 YKT6 YTHDF3 YWHAB YWHAQ YWHAZ ZBED3 ZBTB38 ZBTB4 ZC3H12A ZC3H12C ZCCHC10 ZCCHC24 ZDHHC2 ZDHHC7 ZFAND5 ZFHX2 ZFHX3 ZFP36L1 ZHX2 ZHX3 ZKSCAN1 ZKSCAN5 ZMAT3 ZMIZ1 ZMYM4 ZNF135 ZNF146 ZNF207 ZNF331 ZNF385A ZNF420 ZNF428 ZNF480 ZNF516 ZNF532 ZNF618 ZNF638 ZNF703 ZNF738 ZNF827 ZNF853 ZNG1A

Column: CAS-114-4270-s008.xlsx-Sheet1-Unnamed_1
Caption: pathway (KEGG: 04066; Figure 2A). More detailed information is shown in Tables S4 and **S5**  Table S5  Click here for additional data file
Genes (15): ARNT ARNT2 EGLN1 ETS1 FH HIF1A MAPK11 MAPK12 MAPKAPK2 PDGFB PTGS2 RAC1 RAP1B SRC TGFB1
